Paper: PMC12274613
Gene lists read by software from the paper's tables and supplementary files (Rummagene). Names were converted to human gene symbols, whatever the organism studied; row order is not kept.

Column: 41467_2025_62018_MOESM5_ESM.pdf-0-Unnamed_0
Genes (10): ALG9 C1GALT1 C1GALT1C1 CMAS GNE NANS SLC35A1 SLC35B2 ST3GAL1 ST3GAL4

Column: 41467_2025_62018_MOESM5_ESM.pdf-0-Unnamed_1
Genes (8): C1GALT1 C1GALT1C1 CMAS GCNT1 GNE NANS SLC35A1 ST3GAL4
